Paper: PMC9105177
Gene lists read by software from the paper's tables and supplementary files (Rummagene). Names were converted to human gene symbols, whatever the organism studied; row order is not kept.

Column: ijms-23-04593.nxml--Host_Cell_Protein
Caption: [14,15,16,17,18]. Many reports have highlighted the implication of the ubiquitination system in IAV infection (**Table 1**)  Roles of ubiquitination in the influenza A virus infectionEpsin1NEDD4ITCHHDAC6UnknownCRL4TRIM14CNOT4TRIM41TRIM22TRIM32USP11Cyclophilin AZAPLMARCH8
Genes (11): CNOT4, HDAC6, IL17RB, ITCH, MARCHF8, NEDD4, TRIM14, TRIM22, TRIM32, TRIM41, USP11
